Gene lists read by software from the paper's tables and supplementary files (Rummagene). Names were converted to human gene symbols, whatever the organism studied; row order is not kept.

Genes (10): AURKA AURKB CDK1 CHEK1 FEN1 KIF11 NEK2 POLA1 TOP2A TYMS
Column: ijgm-14-3295.nxml--Target_Protiens
Caption: performed by molecular docking, the basic information of ligands and proteins are shown in **Table 3**  Information of Proteins Involved in Molecular DockingCDK1AURKBTOP2ACHEK1AURKAKIF11FEN1TYMSNEK2POLA1

Paper: PMC8285231
